Gene lists read by software from the paper's tables and supplementary files (Rummagene). Names were converted to human gene symbols, whatever the organism studied; row order is not kept.

Genes (7): HTR1E RPS18 RPS19 RPS20 RPS23 RPS26 RPS5
Column: CHEM-31-e02225-s001.pdf-0-S2

Paper: PMC12405815
